Source: Rummagene, which extracts columns of genes from supplementary tables. Genes are given as human symbols even where the study used another organism, and not in the table's order.

Genes (7): C5, C4A, C6, C2, C3, FUT1, C7
Column: fgene-16-1668200.nxml-TABLE_1-Collection

Paper: PMC12490983
